Paper: PMC9585074
Gene lists read by software from the paper's tables and supplementary files (Rummagene). Names were converted to human gene symbols, whatever the organism studied; row order is not kept.

Column: 41467_2022_33658_MOESM8_ESM.xlsx-Fig_1B_C-Unnamed_1
Genes (67): ACADVL, ACO2, ACTC1, ACTN2, ALDOB, APOA1, ATP5F1A, ATP5F1B, BCKDHA, CCL19, DES, DLAT, DLST, ETFA, FGA, FGB, FGG, FLNA, GAPDH, HADHA, HSPA5, HSPA8, HSPB1, IDH2, IFI44L, IMPDH2, ITGA9, KRT15, KRT5, KRT8, LDHA, LMNB2, MB, MFAP4, MVP, MYH10, MYH11, MYH6, MYH9, MYL6, MYO18A, MYOM2, NDUFS1, NEK9, OGDH, PCCA, PFKM, PRDX3, RALGAPB, RPL12, RPLP0, RPS5, RYR2, SF3B3, SLC25A12, SLC25A5, SPTB, SPTBN5, SRL, SSBP1, TENM1, TPM4, TRDN, TUBA1C, VCP, VWF, XIRP2

Column: 41467_2022_33658_MOESM8_ESM.xlsx-Fig_1C-String_interaction_analysis_version_10_5
Genes (7): MYBPC3, MYH6, MYH7, MYH8, TNNI1, TNNI3, TNNT2

Column: 41467_2022_33658_MOESM8_ESM.xlsx-Fig_1F-Unnamed_2
Genes (2432): AAAS, AAMP, AAR2, AARS1, AARS2, AASDHPPT, AASS, AATF, ABCB10, ABCB7, ABCD3, ABCE1, ABCF1, ABCF2, ABCF3, ABHD11, ABHD14B, ABT1, ACAA2, ACACA, ACAD11, ACAD9, ACADM, ACADSB, ACAT1, ACAT2, ACIN1, ACLY, ACO1, ACO2, ACOT13, ACOT7, ACOT9, ACP1, ACSF3, ACSL3, ACTBL2, ACTC1, ACTL6A, ACTN1, ACTN4, ACTR1A, ACTR2, ACTR3, ACTR8, ADAMTS1, ADAR, ADD1, ADD3, ADH5, ADISSP, ADNP, ADSL, ADSS2, AFDN, AFG2A, AFG2B, AFG3L2, AGAP3, AGFG1, AGK, AGL, AGO1, AGO2, AGPS, AHCTF1, AHCY, AHCYL1, AHNAK, AHSA1, AHSG, AIFM1, AIMP1, AIMP2, AIP, AK1, AK4, AK6, AKAP11, AKAP13, AKAP17A, AKAP8, AKAP8L, AKAP9, AKR1B1, ALDH16A1, ALDH18A1, ALDH1B1, ALDH1L2, ALDH2, ALDH9A1, ALDOA, ALG13, ALG5, AMMECR1L, AMOT, AMPD2, ANAPC1, ANAPC7, ANGEL2, ANK3, ANKFY1, ANKHD1, ANKRD17, ANKRD28, ANKZF1, ANO10, ANP32B, ANP32E, ANXA2, ANXA5, AP1G1, AP1M1, AP2A1, AP2A2, AP2B1, AP2M1, AP3B1, AP3D1, AP3M1, AP3S1, APAF1, APEH, APEX1, APIP, APOBEC3C, APOH, APRT, APTX, AQR, ARAF, ARAP1, ARCN1, ARF1, ARF4, ARF5, ARF6, ARFGAP1, ARFGAP2, ARHGAP1, ARHGAP17, ARHGAP19, ARHGAP35, ARHGAP5, ARHGDIA, ARHGEF1, ARHGEF2, ARHGEF7, ARIH1, ARIH2, ARL1, ARL14EP, ARL2, ARL3, ARL8B, ARMC6, ARPC1A, ARPC1B, ARPC2, ARPC4, AS3MT, ASAP1, ASCC2, ASCC3, ASH2L, ASMTL, ASNS, ASPH, ASPM, ASS1, ATAD1, ATAD2, ATAD3A, ATAD3B, ATAD5, ATG3, ATG4B, ATG7, ATIC, ATL2, ATP1A1, ATP2A2, ATP2B1, ATP5F1A, ATP5F1B, ATP5F1C, ATP5MF, ATP5MG, ATP5PB, ATP5PO, ATP6V0D1, ATP6V1A, ATP6V1B2, ATP6V1H, ATPAF1, ATPAF2, ATRX, ATXN10, ATXN2L, ATXN7L3B, AUP1, AURKB, BABAM2, BAG2, BAZ1A, BAZ1B, BAZ2A, BBX, BCAT1, BCCIP, BCKDHA, BCKDHB, BCLAF1, BCOR, BCR, BCS1L, BIRC6, BLM, BLMH, BLVRA, BMI1, BMS1, BOLA2B, BOP1, BPHL, BPTF, BRAP, BRCC3, BRD1, BRD9, BRIX1, BRPF1, BTAF1, BUB1B, BUB3, C1QBP, C1orf35, C6orf120, C8orf33, CA2, CAD, CALR, CALU, CAMSAP2, CAND1, CAND2, CANX, CAP1, CAPN1, CAPN2, CAPRIN1, CAPZA1, CAPZA2, CAPZB, CARM1, CARMIL1, CARS1, CBLL1, CBR1, CBX2, CBX3, CBX4, CBX5, CBX6, CBX8, CCAR1, CCAR2, CCDC47, CCNT1, CCT2, CCT3, CCT4, CCT5, CCT6A, CCT7, CCT8, CDC123, CDC16, CDC20, CDC27, CDC37, CDC40, CDC42, CDC42BPA, CDC42BPB, CDC45, CDC5L, CDC73, CDK1, CDK11B, CDK12, CDK2, CDK4, CDK5, CDK5RAP2, CDK6, CDKAL1, CDKN2AIP, CEBPZ, CENPE, CENPF, CENPM, CENPV, CEP170, CEP55, CEP78, CFAP20, CFL1, CHAF1A, CHAF1B, CHAMP1, CHD1, CHD1L, CHD2, CHD3, CHD4, CHD7, CHD8, CHEK1, CHERP, CHORDC1, CHTF18, CHUK, CIAO1, CIAPIN1, CIP2A, CIT, CKAP4, CKAP5, CKB, CKMT1B, CLASP2, CLIC1, CLIC4, CLINT1, CLK2, CLK3, CLNS1A, CLP1, CLPB, CLPX, CLTC, CLUH, CMAS, CMBL, CMPK1, CMSS1, CMTR1, CNBP, CNDP2, CNN3, CNOT1, CNOT12, CNOT2, CNOT3, CNP, COG1, COIL, COL24A1, COLGALT1, COMT, COPA, COPB1, COPB2, COPG1, COPG2, COPS2, COPZ1, COQ8A, CORO1B, CORO1C, CORO7, COX5B, COXFA4, CPNE1, CPNE3, CPOX, CPS1, CPSF1, CPSF2, CPSF3, CPSF4, CPSF6, CPSF7, CREBBP, CRNKL1, CRTAP, CS, CSDE1, CSE1L, CSK, CSN1S1, CSNK1E, CSNK2A1, CSNK2A2, CSNK2B, CSRP2, CSTF1, CTBP1, CTBP2, CTCF, CTIF, CTNNBL1, CTNND1, CTPS1, CTPS2, CTR9, CTTN, CTU2, CUL1, CUL2, CUL3, CUL4A, CUL4B, CUL5, CWF19L1, CWF19L2, CXXC1, CYB5R1, CYFIP1, CYFIP2, CYP51A1, DARS1, DARS2, DAZAP1, DBR1, DCAF1, DCAF13, DCAF5, DCAF7, DCAKD, DCK, DCPH1, DCTN1, DCTN4, DCTN5, DCTPP1, DCUN1D5, DDB1, DDOST, DDX1, DDX10, DDX17, DDX18, DDX19A, DDX20, DDX21, DDX23, DDX24, DDX27, DDX28, DDX31, DDX39A, DDX39B, DDX3X, DDX41, DDX42, DDX46, DDX47, DDX49, DDX5, DDX50, DDX51, DDX52, DDX54, DDX55, DDX56, DDX6, DEK, DENND6A, DFFB, DGCR8, DHFR, DHRS7B, DHTKD1, DHX15, DHX16, DHX29, DHX30, DHX33, DHX34, DHX36, DHX37, DHX38, DHX40, DHX57, DHX8, DHX9, DIAPH1, DIAPH2, DIAPH3, DICER1, DIDO1, DIMT1, DIP2B, DIS3, DKC1, DLAT, DLD, DLGAP5, DLST, DMAP1, DNA2, DNAAF5, DNAJA1, DNAJA2, DNAJA3, DNAJB1, DNAJB11, DNAJB12, DNAJB6, DNAJC10, DNAJC13, DNAJC2, DNAJC21, DNM1L, DNM2, DNMT1, DNMT3B, DNPEP, DNTTIP2, DOCK1, DOCK11, DOCK7, DPF2, DPH5, DPM1, DRG1, DRG2, DROSHA, DSC1, DSG1, DSG2, DSP, DST, DSTN, DTL, DTWD2, DTYMK, DUS1L, DUS2, DVL2, DYNC1H1, DYNC1I2, DYNC1LI1, DYNC2H1, DYNC2I1, DYNC2I2, DYNLL1, DYNLT1, DZIP3, EAPP, EBNA1BP2, ECD, ECHDC1, ECHS1, ECI2, ECPAS, ECT2, EDC3, EDC4, EDRF1, EEA1, EED, EEF1A1, EEF1A2, EEF1B2, EEF1D, EEF1E1, EEF1G, EEF2, EEFSEC, EFHD2, EFTUD2, EHD1, EHD4, EHMT1, EHMT2, EIF2A, EIF2AK2, EIF2AK4, EIF2B1, EIF2B3, EIF2B4, EIF2B5, EIF2D, EIF2S1, EIF2S2, EIF2S3, EIF3A, EIF3B, EIF3C, EIF3D, EIF3E, EIF3F, EIF3G, EIF3H, EIF3I, EIF3L, EIF3M, EIF4A1, EIF4A2, EIF4A3, EIF4E, EIF4G1, EIF4G2, EIF4G3, EIF5A, EIF5B, EIF6, EIPR1, ELAC2, ELAVL1, ELMOD2, ELOC, ELOF1, ELP1, ELP3, EMC1, EMC8, EMD, EML4, ENGASE, ENO1, ENOPH1, EP400, EPB41, EPB41L2, EPB41L3, EPB41L5, EPPK1, EPRS1, EPS15, EPS15L1, ERAL1, ERCC2, ERCC3, ERCC6L, ERH, ERLIN1, ERLIN2, ERP44, ESD, ESF1, ESPL1, ESYT1, ESYT2, ETF1, ETFA, ETFB, ETFDH, EWSR1, EXD2, EXOC1, EXOC2, EXOC3, EXOC4, EXOC5, EXOC6, EXOSC10, EXOSC3, EXOSC4, EXOSC8, EXOSC9, EYA3, EZH2, FAF1, FAF2, FAHD2A, FAM120A, FAM120B, FAM120C, FAM91A1, FANCD2, FANCI, FARP1, FARP2, FARS2, FARSA, FARSB, FASN, FASTKD2, FASTKD4, FASTKD5, FBL, FBXO22, FBXO7, FDPS, FDXR, FECH, FEN1, FERMT2, FH, FHL1, FHOD1, FIP1L1, FKBP4, FLAD1, FLII, FLNA, FLNB, FLNC, FLOT1, FLOT2, FMR1, FN3KRP, FNTA, FOXRED1, FRA10AC1, FRG1, FSCN1, FTO, FTSJ1, FTSJ3, FUBP3, FUS, FXR1, FXR2, FYTTD1, G3BP1, G3BP2, G6PD, GAK, GALK1, GAMT, GANAB, GAPDH, GAPVD1, GARS1, GART, GATAD2A, GATAD2B, GATD3, GBE1, GBF1, GCAT, GCDH, GCLC, GCLM, GCN1, GDI1, GDI2, GEMIN4, GEMIN5, GET3, GET4, GFM1, GFM2, GFPT1, GIGYF2, GIPC1, GIT1, GIT2, GK3, GLDC, GLO1, GLRX3, GLS, GLUL, GLYR1, GMDS, GMPPB, GMPS, GNA13, GNAI2, GNAI3, GNAS, GNB1, GNB1L, GNB2, GNE, GNL1, GNL2, GNL3, GNL3L, GNPDA1, GOLGA2, GOLGB1, GOPC, GOT2, GPATCH4, GPATCH8, GPD1L, GPHN, GPI, GPRASP2, GPSM1, GRB10, GRSF1, GRWD1, GSK3A, GSK3B, GSPT1, GSTCD, GSTM3, GSTO1, GSTP1, GTF2H4, GTF2I, GTF3C1, GTF3C2, GTF3C3, GTF3C4, GTF3C5, GTPBP1, GTPBP10, GTPBP4, GTPBP6, GYS1, H2AC18, H2AZ2, H3-3A, H3C14, H4C5, HACD3, HACL2, HADH, HADHA, HADHB, HARS2, HASPIN, HAT1, HAUS5, HAX1, HBB, HBS1L, HCFC1, HDAC1, HDAC2, HDHD5, HDLBP, HEATR1, HEATR3, HECTD1, HELLS, HELZ, HELZ2, HERC2, HERC4, HERC5, HIC2, HIKESHI, HINT1, HIRA, HK1, HK2, HLTF, HMBS, HMCES, HMGCS1, HMGXB4, HNRNPA0, HNRNPA1, HNRNPA2B1, HNRNPA3, HNRNPAB, HNRNPC, HNRNPD, HNRNPDL, HNRNPF, HNRNPH1, HNRNPH2, HNRNPH3, HNRNPK, HNRNPL, HNRNPLL, HNRNPM, HNRNPR, HNRNPU, HNRNPUL1, HNRNPUL2, HP1BP3, HPF1, HPRT1, HRAS, HSD17B10, HSD17B11, HSD17B12, HSD17B4, HSDL1, HSDL2, HSP90AA1, HSP90AB1, HSP90B1, HSPA14, HSPA1B, HSPA4, HSPA4L, HSPA5, HSPA8, HSPA9, HSPD1, HSPH1, HTATSF1, HTT, HUWE1, HYOU1, IARS1, IARS2, IDE, IDH1, IDH2, IDH3A, IDH3B, IDH3G, IDI1, IFIT5, IFRD1, IFRD2, IFT122, IFT172, IFT27, IFT56, IGF2BP1, IGF2BP2, IGF2BP3, IGHMBP2, IK, IKBKB, ILF2, ILF3, ILK, IMMT, IMPACT, IMPDH1, IMPDH2, INA, INCENP, ING2, ING5, INO80, INPP1, INTS1, INTS11, INTS14, INTS2, INTS3, INTS4, INTS5, INTS7, INTS8, INTS9, IPO11, IPO4, IPO5, IPO7, IPO8, IPO9, IQGAP1, IQGAP2, IQGAP3, IQSEC1, IRAK1, IRS4, ITGB3, ITPA, JUP, KARS1, KAT6A, KAT7, KATNA1, KCTD12, KDM2A, KDM3B, KDM4A, KDM4B, KDM5A, KHDRBS1, KHSRP, KIF11, KIF14, KIF15, KIF18B, KIF1A, KIF1B, KIF20A, KIF21A, KIF22, KIF23, KIF2A, KIF2C, KIF3A, KIF3B, KIF4A, KIF5B, KIF7, KIFBP, KIFC1, KMT2A, KNL1, KNOP1, KNTC1, KPNA1, KPNA2, KPNA3, KPNA4, KPNA6, KPNB1, KPRP, KRI1, KRT1, KRT17, KRT9, KYAT3, L2HGDH, LACTB2, LAP3, LARP1, LARP1B, LARP4, LARP4B, LARP7, LARS1, LARS2, LAS1L, LASP1, LBR, LCMT1, LDHA, LDHB, LENG8, LIG1, LIG3, LIMA1, LIMS1, LIN28B, LLGL1, LMAN1, LMAN2L, LMNB1, LMNB2, LOC102724159, LONP1, LPCAT1, LRBA, LRCH1, LRCH2, LRPPRC, LRRC40, LRRC47, LRRC59, LRWD1, LSG1, LSM12, LTA4H, LTN1, LTV1, LUC7L, LUC7L2, LUC7L3, LYAR, LYN, LYPLAL1, MACF1, MACROH2A1, MACROH2A2, MAD2L1, MAEA, MAGED1, MAGED2, MAGOHB, MAGT1, MAIP1, MAP1B, MAP1S, MAP2K1, MAP2K2, MAP2K3, MAP2K4, MAP2K6, MAP2K7, MAP3K20, MAP3K8, MAP4, MAP4K4, MAP4K5, MAP7D1, MAP7D3, MAPKAP1, MAPRE2, MARF1, MARK1, MARK2, MARK3, MAT2A, MAT2B, MATR3, MAZ, MBD1, MBD3, MBNL1, MCCC1, MCCC2, MCM10, MCM2, MCM3, MCM3AP, MCM4, MCM5, MCM6, MCM7, MCM9, MCMBP, MCTS1, MCU, MDC1, MDH1, MDH2, MDN1, MED16, MED23, MELK, MEMO1, MEPCE, METAP1, METAP2, METTL13, METTL17, METTL3, MFN2, MIA3, MICOS13, MICU1, MICU2, MID1, MIF, MIPEP, MKI67, MKRN2, MMS19, MMUT, MOCS3, MOGS, MORC2, MORC3, MOV10, MPHOSPH10, MPHOSPH8, MPI, MRE11, MRI1, MRM3, MRPL10, MRPL13, MRPL15, MRPL16, MRPL2, MRPL20, MRPL21, MRPL22, MRPL23, MRPL24, MRPL27, MRPL28, MRPL3, MRPL30, MRPL35, MRPL37, MRPL38, MRPL39, MRPL4, MRPL41, MRPL43, MRPL44, MRPL45, MRPL47, MRPL51, MRPL9, MRPS11, MRPS14, MRPS15, MRPS16, MRPS17, MRPS18A, MRPS18B, MRPS2, MRPS21, MRPS22, MRPS24, MRPS25, MRPS26, MRPS27, MRPS28, MRPS30, MRPS31, MRPS34, MRPS35, MRPS5, MRPS9, MRS2, MRTO4, MSH2, MSH3, MSH6, MSI1, MSI2, MT-CO2, MTA1, MTA2, MTA3, MTCH1, MTCH2, MTF2, MTHFD1, MTHFD1L, MTHFD2, MTIF2, MTMR1, MTMR6, MTOR, MTPAP, MTR, MTREX, MYBBP1A, MYCBP2, MYEF2, MYG1, MYH10, MYH14, MYH9, MYL12A, MYL6, MYO1B, MYO1C, MYO1D, MYO1E, MYO5A, MYO6, MYO9B, NAA10, NAA15, NAA35, NAA40, NAA50, NAE1, NAMPT, NANS, NAP1L1, NAP1L4, NARS1, NARS2, NASP, NAT10, NBAS, NBN, NCAPD2, NCAPD3, NCAPG, NCAPG2, NCAPH, NCAPH2, NCBP1, NCBP2, NCKAP1, NCLN, NCOA5, NCOR1, NDRG1, NDUFA10, NDUFA12, NDUFA13, NDUFA5, NDUFA6, NDUFA9, NDUFS1, NDUFS2, NDUFS3, NDUFS7, NDUFS8, NDUFV1, NEDD4L, NEFL, NEFM, NEK1, NEK3, NEK4, NEK7, NEK9, NELFB, NEMF, NEURL4, NF1, NFS1, NFXL1, NGDN, NHLRC2, NIF3L1, NIFK, NIPBL, NIPSNAP1, NISCH, NKAP, NKIRAS2, NKRF, NKTR, NLE1, NMD3, NME1, NMT1, NNT, NOA1, NOAZFP, NOB1, NOC2L, NOC3L, NOC4L, NOL10, NOL11, NOL6, NOL9, NOLC1, NOM1, NOMO1, NONO, NOP14, NOP2, NOP53, NOP56, NOP58, NOSIP, NPEPPS, NPLOC4, NPM1, NPM3, NRBP1, NRDE2, NSA2, NSD1, NSD2, NSD3, NSDHL, NSF, NSUN2, NT5C, NT5C2, NT5DC1, NT5DC2, NTPCR, NUB1, NUBP2, NUCLEOLIN, NUDCD1, NUDT1, NUDT19, NUDT21, NUFIP1, NUFIP2, NUMA1, NUP107, NUP133, NUP153, NUP155, NUP160, NUP188, NUP205, NUP210, NUP214, NUP85, NUP88, NUP93, NUP98, NUTF2, NVL, NXF1, NXN, OAT, OBI1, OBSL1, OCRL, OGA, OGDH, OGT, OLA1, OPA1, ORC3, ORC4, ORC5, OSBPL11, OSBPL3, OSBPL8, OSBPL9, OSGEP, OTUB1, OTUD4, OXCT1, OXSR1, P4HA1, P4HB, PA2G4, PABPC1, PABPC4, PAF1, PAFAH1B1, PAFAH1B3, PAICS, PAK1IP1, PAK4, PALD1, PAN2, PANK4, PAPOLA, PAPSS1, PAPSS2, PARP1, PARS2, PATL1, PATZ1, PAXIP1, PBK, PBRM1, PC, PCBP1, PCBP2, PCCA, PCCB, PCF11, PCID2, PCK2, PCM1, PCMT1, PCNA, PCNT, PDCD11, PDCD2, PDCD2L, PDCD4, PDCD6, PDCD6IP, PDE12, PDHA1, PDHB, PDIA3, PDIA5, PDIA6, PDK3, PDLIM1, PDLIM5, PDLIM7, PDPR, PDS5A, PDS5B, PDXP, PELO, PES1, PFAS, PFKL, PFKM, PFKP, PFN1, PFN2, PGAM1, PGAM5, PGD, PGK1, PGLS, PGM2, PGM3, PHB1, PHB2, PHC2, PHF10, PHF14, PHF3, PHF5A, PHF6, PHF8, PHGDH, PHIP, PHKA1, PHKB, PHPT1, PI4KA, PIAS1, PICALM, PIGK, PIGS, PIGT, PIK3C2A, PIK3R4, PIP4K2A, PITRM1, PKM, PKN1, PKN2, PKN3, PKP2, PKP4, PLA2G4A, PLAA, PLCG1, PLCG2, PLEC, PLK1, PLOD1, PLS3, PMM2, PMPCA, PMPCB, PMVK, PNKP, PNN, PNO1, PNP, PNPLA6, POFUT1, POGZ, POLA1, POLA2, POLD1, POLD2, POLD3, POLDIP2, POLDIP3, POLE, POLE2, POLR1A, POLR1B, POLR1C, POLR1D, POLR1E, POLR1F, POLR2A, POLR2B, POLR2C, POLR2E, POLR2G, POLR2H, POLR2I, POLR2J, POLR2L, POLR3A, POLR3B, POLR3D, POLR3E, POLRMT, POM121C, POP1, POP4, POR, PPA1, PPAN, PPAT, PPFIA1, PPFIBP1, PPIA, PPIB, PPIF, PPIG, PPIH, PPIL2, PPIL4, PPIP5K2, PPM1F, PPM1G, PPME1, PPP1CA, PPP1CB, PPP1CC, PPP1R10, PPP1R8, PPP2CA, PPP2R1A, PPP2R2A, PPP4C, PPP4R3A, PPP5C, PPP6C, PPP6R1, PPP6R3, PPWD1, PRDM10, PRDX1, PRDX2, PRDX3, PRDX4, PRDX5, PRDX6, PREB, PREP, PREPL, PRIM1, PRIM2, PRKAA1, PRKAB1, PRKACA, PRKAG1, PRKAR1A, PRKAR2A, PRKCA, PRKCD, PRKCI, PRKD2, PRKDC, PRKRA, PRMT1, PRMT3, PRMT5, PRORP, PRP4K, PRPF19, PRPF3, PRPF31, PRPF38A, PRPF38B, PRPF39, PRPF4, PRPF40A, PRPF6, PRPF8, PRPS1, PRPS2, PRPSAP1, PRPSAP2, PRR14, PRUNE1, PSAT1, PSMA1, PSMA3, PSMA4, PSMA5, PSMA6, PSMA7, PSMC1, PSMC2, PSMC3, PSMC4, PSMC5, PSMC6, PSMD1, PSMD10, PSMD11, PSMD12, PSMD13, PSMD14, PSMD2, PSMD6, PSMF1, PSMG3, PTBP1, PTBP3, PTCD3, PTDSS1, PTGES3, PTGR3, PTP4A1, PTPN1, PTPN11, PTPN13, PTPN23, PTPRF, PUF60, PUM1, PUM3, PURA, PUS1, PYCR1, PYCR2, PYCR3, PYGB, PYGL, QNG1, QRICH1, RAB10, RAB11A, RAB1A, RAB1B, RAB21, RAB28, RAB35, RAB3GAP1, RAB3GAP2, RAB8A, RAB9A, RABGGTA, RABL6, RACGAP1, RACK1, RAD21, RAD50, RAD54L2, RAD9A, RADX, RAF1, RALY, RAN, RANBP1, RANBP2, RANGAP1, RAP1A, RAP2C, RAPGEF6, RARS1, RARS2, RASA1, RASA2, RAVER1, RB1, RBBP4, RBBP6, RBBP7, RBM10, RBM12, RBM12B, RBM14, RBM15, RBM15B, RBM17, RBM19, RBM22, RBM25, RBM26, RBM28, RBM39, RBM4, RBM5, RBM7, RBMX, RBX1, RCC1, RCC1L, RCC2, RCL1, RCN1, RCN2, RDH10, RDH11, RDH14, RECQL, RECQL4, RECQL5, REPIN1, REXO4, RFC1, RFC2, RFC3, RFC4, RFC5, RHEB, RHOA, RHOG, RHOT1, RHOT2, RIC8A, RIF1, RING1, RIOK1, RIOK2, RIPK1, RLIG1, RMND1, RMP64, RNF10, RNF113A, RNF138, RNF2, RNF20, RNF213, RNF40, RNH1, RNPEP, RNPS1, RO60, ROCK1, ROCK2, RPA1, RPA2, RPA3, RPF2, RPL10, RPL10A, RPL11, RPL12, RPL13, RPL13A, RPL14, RPL15, RPL17, RPL18, RPL18A, RPL19, RPL21, RPL22, RPL22L1, RPL23, RPL23A, RPL24, RPL26, RPL27, RPL27A, RPL28, RPL29, RPL3, RPL30, RPL32, RPL34, RPL35, RPL35A, RPL36, RPL36A, RPL37A, RPL38, RPL4, RPL5, RPL6, RPL7, RPL7A, RPL7L1, RPL8, RPLP0, RPLP1, RPN1, RPN2, RPP30, RPP38, RPP40, RPRD1A, RPS10, RPS11, RPS12, RPS13, RPS14, RPS15, RPS15A, RPS16, RPS17, RPS18, RPS19BP1, RPS2, RPS20, RPS21, RPS23, RPS24, RPS25, RPS26, RPS27A, RPS27L, RPS29, RPS3, RPS3A, RPS4X, RPS5, RPS6, RPS6KA1, RPS6KA3, RPS6KA5, RPS7, RPS8, RPS9, RPSA, RPTOR, RPUSD2, RRAGC, RRAS2, RRM2, RRP1, RRP12, RRP15, RRP1B, RRP8, RRP9, RRS1, RSBN1, RSBN1L, RSF1, RSL1D1, RTCA, RTCB, RTF2, RTKN, RTRAF, RUFY1, RUVBL1, RUVBL2, S100A7, S100A9, SACM1L, SACS, SAE1, SAFB, SAMHD1, SAP18, SAP30, SAR1A, SARM1, SARS2, SART1, SART3, SBF1, SBNO1, SCAF1, SCAPER, SCFD1, SCML2, SCO1, SCRIB, SCYL1, SCYL2, SDAD1, SDCBP, SDHA, SEC11A, SEC13, SEC16A, SEC22B, SEC23A, SEC23B, SEC23IP, SEC24A, SEC24B, SEC24C, SEC31A, SEC61A1, SEC63, SECISBP2, SEH1L, SENP1, SENP3, SEPTIN11, SEPTIN2, SEPTIN7, SEPTIN8, SEPTIN9, SERBP1, SERPINB1, SERPINB12, SERPINB6, SERPINC1, SERPINH1, SETD1A, SETD2, SETD3, SETDB1, SF1, SF3A1, SF3A2, SF3A3, SF3B1, SF3B2, SF3B3, SF3B4, SFPQ, SFSWAP, SFXN1, SHMT1, SHMT2, SHPK, SHPRH, SIN3A, SKIC2, SKIC3, SKIC8, SKP2, SLAIN1, SLC16A1, SLC1A5, SLC25A1, SLC25A10, SLC25A11, SLC25A12, SLC25A13, SLC25A20, SLC25A21, SLC25A22, SLC25A3, SLC25A4, SLC25A5, SLC25A6, SLC30A7, SLC39A7, SLC3A2, SLC4A7, SLK, SLU7, SLX9, SMARCA1, SMARCA2, SMARCA4, SMARCA5, SMARCAD1, SMARCAL1, SMARCB1, SMARCC1, SMARCD2, SMC1A, SMC2, SMC3, SMC4, SMC5, SMC6, SMCHD1, SMG6, SMG8, SMN2, SMPD4, SMU1, SMYD3, SND1, SNRNP200, SNRNP40, SNRNP70, SNRPA1, SNRPB, SNRPD1, SNRPD2, SNRPD3, SNRPE, SNRPF, SNTB2, SNU13, SNX1, SNX2, SNX27, SNX6, SON, SORD, SP1, SPAST, SPC24, SPCS3, SPEN, SPOUT1, SPTLC1, SPTLC2, SQSTM1, SRBD1, SRCAP, SREK1, SRM, SRP14, SRP68, SRP72, SRPK1, SRPK2, SRPRA, SRPRB, SRRM1, SRRM2, SRRT, SRSF10, SRSF11, SRSF2, SRSF3, SRSF5, SRSF6, SRSF7, SRSF9, SSB, SSR4, SSRP1, SSU72, STAG2, STAMBP, STAT1, STAT3, STAU1, STAU2, STK10, STK26, STK38L, STK39, STOML2, STRAP, STRBP, STT3A, STT3B, STX5, STXBP1, STXBP2, STXBP3, SUCLA2, SUCLG1, SUCLG2, SUGP2, SUPT16H, SUPT5H, SUPT6H, SUPV3L1, SURF2, SURF6, SUZ12, SYNCRIP, TAB1, TACO1, TADA2B, TAF15, TAF2, TAF5L, TAF6L, TAMM41, TAOK1, TAOK2, TARBP1, TARBP2, TARDBP, TARS1, TARS2, TARS3, TASOR, TBC1D15, TBC1D4, TBC1D9B, TBCD, TBCE, TBK1, TBL1XR1, TBL2, TBL3, TBPL1, TCERG1, TCF25, TCOF1, TCP1, TECR, TEFM, TELO2, TES, TEX10, TF, TFCP2, TFG, TFIP11, TFRC, THADA, THAP11, THAP12, THBS1, THNSL1, THOC2, THOC3, THOC5, THOC6, THRAP3, THUMPD3, TIAL1, TIGAR, TIMM29, TIMM44, TIMM50, TIPRL, TKFC, TKT, TLE1, TLE3, TLK2, TLN1, TM9SF3, TMED10, TMED2, TMEM11, TMEM263, TMLHE, TMPO, TNIK, TNPO1, TNPO3, TOE1, TOMM22, TOMM40, TOP1, TOP2A, TOP2B, TOP3B, TOPBP1, TOR1AIP1, TOR2A, TP53, TP53BP1, TP53RK, TPI1, TPR, TPT1, TPX2, TRA2B, TRAF2, TRAF6, TRAFD1, TRAP1, TRAPPC1, TRAPPC11, TRAPPC8, TRIM25, TRIM26, TRIM27, TRIM28, TRIP12, TRIP13, TRIP4, TRIP6, TRMT1, TRMT10A, TRMT10C, TRMT11, TRMT112, TRMT1L, TRMT2A, TRMT5, TRRAP, TSC1, TSC2, TSFM, TSG101, TSLIG3A, TSLIG3B, TSR1, TSR3, TTF2, TTK, TTLL12, TUBA1B, TUBA1C, TUBB, TUBB3, TUBB4A, TUBB6, TUBG1, TUBGCP2, TUBGCP3, TUFM, TUT7, TWF1, TWF2, TXN, TXNDC5, TXNDC9, TYMS, U2AF1, U2AF2, U2SURP, UBA1, UBA2, UBA3, UBA5, UBA6, UBAP2, UBAP2L, UBE2D3, UBE2K, UBE2L3, UBE2M, UBE2N, UBE2O, UBE2S, UBE3A, UBE3C, UBLCP1, UBN2, UBR2, UBR4, UBR5, UBR7, UBTF, UCHL1, UCHL3, UCHL5, UCK2, UFL1, UFSP2, UGGT1, UHRF1, ULK3, UMPS, UNC45A, UNK, UPF1, UPF2, UPF3B, UQCRC1, UQCRC2, URB1, URB2, USO1, USP10, USP13, USP14, USP15, USP16, USP19, USP22, USP24, USP3, USP39, USP48, USP5, USP7, USP9X, UTP14A, UTP15, UTP18, UTP20, UTP23, UTP25, UTP3, UTP4, UTP6, UTRN, VAC14, VAMP7, VARS1, VAV2, VCP, VDAC2, VDAC3, VIM, VIRMA, VPS13A, VPS13C, VPS16, VPS18, VPS26A, VPS29, VPS33B, VPS35, VPS35L, VPS36, VPS4A, VPS51, VPS52, VPS53, VRK1, VRK2, VTA1, VTN, WAPL, WARS1, WASHC4, WASHC5, WDFY1, WDHD1, WDR1, WDR11, WDR12, WDR18, WDR26, WDR3, WDR33, WDR36, WDR37, WDR4, WDR41, WDR44, WDR46, WDR5, WDR6, WDR62, WDR7, WDR75, WDR77, WDR82, WIZ, WNK1, WRN, WRNIP1, XAB2, XPC, XPNPEP1, XPO1, XPO5, XPOT, XRCC1, XRCC5, XRCC6, XRN1, XRN2, YARS1, YARS2, YKT6, YLPM1, YME1L1, YTHDC1, YTHDC2, YTHDF2, YWHAB, YWHAE, YWHAG, YWHAH, YWHAQ, YWHAZ, YY1, ZBTB10, ZBTB11, ZBTB21, ZBTB33, ZBTB40, ZC3H11A, ZC3H14, ZC3H15, ZC3H18, ZC3H4, ZC3H7A, ZC3H7B, ZC3HAV1, ZC3HAV1L, ZC3HC1, ZCCHC3, ZCCHC8, ZCCHC9, ZFC3H1, ZFP91, ZFR, ZGPAT, ZKSCAN8, ZMYM2, ZMYM3, ZMYM4, ZMYND8, ZNF143, ZNF148, ZNF207, ZNF22, ZNF24, ZNF280C, ZNF281, ZNF318, ZNF326, ZNF346, ZNF384, ZNF512, ZNF512B, ZNF574, ZNF592, ZNF598, ZNF622, ZNF629, ZNF638, ZNF644, ZNF687, ZNF689, ZNF768, ZNHIT3, ZNHIT6, ZW10, ZYX
